Paper: PMC5584341
Gene lists read by software from the paper's tables and supplementary files (Rummagene). Names were converted to human gene symbols, whatever the organism studied; row order is not kept.

Column: 40246_2017_118_MOESM2_ESM.xls-Sheet1-ABCA1
Caption: A cohort of samples from 3380 unique individuals (**2**)  List of 1321 targeted genes. (XLS 83 kb)
Genes (1314): SLC19A1 TNFRSF1A BRIP1 CXCR4 CCKBR PTPRJ NEK8 NCK1 MAPKAP1 REV1 PIK3C3 IGFBP2 DUSP14 XRCC2 FPR3 N4BP2 PMAIP1 ITPR3 SLC4A4 CHD8 ITGA10 TOPBP1 CDKN3 PHLPP1 IRF4 AKAP9 MAP3K5 FGF2 MAP3K6 EPHA10 PLCG1 SYK TNKS2 AMER1 NIN CDH5 RASGRF2 KMT2A TLE4 TP53AIP1 KDM5A TCF3 EXT1 EGF KRAS SRSF6 CDK8 ATG12 DNTT NQO1 UPP1 SPEG APC SIRT1 ERCC3 TSC2 FYN DDX10 FZD10 CDKN2B RASSF1 INSRR PIK3C2A MERTK BNIP3 KIF16B DUSP9 NOS2 MTMR3 KAT6B BIK GABPA LTBP1 JAK3 BIRC7 NOTCH2 MAP2K4 KMT2C JAK2 RPS6KA4 PDCD4 RELB EEF2K TPD52 EPHA4 MAP3K8 PAK3 PARP14 NEK2 SDHC SLC2A3 ADORA2B GRM8 STK11 ETS2 ERG PHLPP2 IL1B PYGO2 LIG4 ZNF217 TENM1 ITK CYP3A4 CTNNB1 PTPN22 BID TOP2B DUSP10 FANCM CD14 WNT10B SORL1 ALOX12B CCL2 ARAP3 GAB1 BCL2L15 GAB2 ADAM29 SOCS1 MCPH1 TCF7L2 ILF3 BLTP3B MTOR HSPA2 PLAT CD248 PDGFB HOXD13 UBR5 PALB2 FBXW7 RAF1 EPHA7 WNT9B DYRK2 NEK9 USP33 ELP2 HES6 RASA3 RGL1 PIK3C2B NPM1 PCGF2 BECN1 NEK10 TAB3 RSKR RALGAPA1 SUFU PIK3R1 HLA-A PLCB4 TRAF2 PREX1 PTPN11 ATG10 FGF3 MKNK2 EIF4E TGFB1 MELK UBP1 DNMT3A PIK3CD ACVR2A DUSP4 VEPH1 FHIT FGF4 CDC42 FGFR2 LYN PPM1H RFC1 ETV5 MAS1 NUAK2 HOXA9 RAPGEF2 CES3 PRKAA1 AURKB ARID1A MAP2K7 MEF2C CHUK NOS1 BCL2A1 WIF1 TRAF7 CDKN1A HDLBP BIRC5 PIAS1 MCHR2 COL7A1 EGFL6 POLL CTDP1 WNT2B BCL2L14 RPL10 POU1F1 CDS1 HIPK2 MYH9 RPS6KA1 PRKAG1 PRKAB1 PPARGC1A TYK2 ORM1 RYK BCL6 PDGFRB IDH1 FANCG MYEOV NFKB1 CCNA1 TMEM132B FH TBK1 KEAP1 CNTN1 FANCB MECOM SETD2 KIT DIP2C MARK1 AKAP6 MLH3 CDK4 TP63 BOK MAP2K2 IRAK2 PAX3 ABCC4 ERN2 ADGRL2 DDB1 UGT1A1 VAV1 NOTCH3 ZEB2 CDK7 HGF KDM4C ITPA NRG2 ITGA9 MYBL1 NRAS TSPAN31 DUSP6 CDK1 IDH2 NFATC3 CHKB BCL2L2 PRKN NUP153 RBBP4 SOD2 PRKD2 IKBKB LTA CSNK1G2 ULK2 HERC1 GSK3A MMP9 PTPN12 ZNF442 EREG SMC6 ERN1 NUP98 TACR3 ING4 PRKCH ITGAL PLA2G4A NFKBIB GSTT1 RALB EPHB6 CDC25C FSCN1 MDM4 BBC3 MMP16 LMO2 ARHGEF11 SLC22A2 MINK1 TRIO FUT4 TNKS NGFR XRCC1 FOXP3 USP43 CDKL2 NMUR2 MYH11 RAPH1 ADCY9 USP34 RPS6KA3 TRIM47 EXOC2 DBF4 CNTRL AFF4 TGFBR1 USP28 PDGFRL ARRB1 FOSL1 GUCY2F LRRK2 APBB1IP AKT1 AKT3 PAXIP1 SPRED1 FKTN CASP9 MUC16 ADGRB3 EPHB4 MLH1 EPHA8 SKP2 RAD51 TBCK MYCN NCAM1 PDK1 CDH20 FBXO10 ELK1 BIRC2 SIX4 FOS CYP1B1 DGKA FCGR3A SLC2A1 ECT2 BCAT1 TMPRSS2 DBN1 PRKCZ BCL9L XRCC5 CEBPA LDHB DBF4B PAK4 HSF1 CHRNA3 ANAPC5 PPP1CC GTPBP4 HCCS TRIM37 CBLC TNFAIP3 CDC42BPB BMP2 PPP2R1A GRB10 REV3L NR0B1 STON2 HECW2 CD22 ATG5 PLCH1 ALK PHF20 BMPR1B MGA DPYSL4 TLR2 SMYD2 TRIB3 TMEM161A SOS1 SYNE2 NCOA7 LTO1 IKZF1 GRM7 USP54 MGMT CBFA2T3 STK36 KDM5C CTNNA1 ROBO1 ABL2 COL14A1 EPHA6 CILK1 BMX MAGI2 MMP2 PKN3 JAG2 KLF6 BMP4 DLL3 DNMT3B RASA2 SNX13 ESR1 IRAK4 CA9 PRKCI GPR84 NTRK1 YWHAQ LRRN3 LRP1 TMPRSS6 WWP2 TGFB2 ITSN2 EWSR1 ELP1 RAD50 COL1A1 ORAI1 ADGRB2 CYLD SMAD7 PTPN14 HRK IQGAP1 INPPL1 WEE1 EPHA5 DUSP2 KDM1A CX3CR1 FOXL2 TEC HOXA3 IGFBPL1 CYB5D2 ITPR2 BRD2 STAT1 ATR PRKACA SDHB RAD21 GRIN2A RASGRP1 NKD2 PRKCD CCKAR FASN VEGFA PARP4 PRKACG USP24 HECW1 DDX1 ARFRP1 GSTP1 PTEN SZRD1 TRIM28 HSP90AA1 MRE11 HIP1 VPS13B ITGB2 ADORA2A NEIL3 CDH11 MSN CYP2D6 RAD54B CABLES1 SESN2 PRDM16 RBL1 MYO1B PTCH2 TRIM33 RAD51C STKLD1 ADH7 RBPJ ADHFE1 MAP2K1 MAPK8 KDR LAMP1 RASA1 HDAC1 PSEN2 SPO11 PHB1 MAP4K4 USP5 FANCC GRM3 PTPN21 ZBTB16 TRIM36 CBX7 LATS2 HEYL BTRC AXIN2 CTNND2 REG4 RPTOR SMG1 BMI1 AKT2 SMAD3 HSD17B2 SHC1 EXT2 CDC6 POLE SNAI2 BRD3 FANCA RALA CDC73 WRN PLCB1 TNF EIF2AK1 CD44 PTPN1 APC2 MAMDC4 SPOP ALPK3 CA12 IGFBP3 TP73 NUMBL MSH6 RPS6KA2 TGFB3 XPC TLR3 PTGFR PIM2 TMEFF2 FOXO3 RFX2 PFKFB3 SLC17A5 TNFSF11 KSR1 APOB TNPO3 MST1R JAG1 PTCH1 SMO PTPN6 CCNP NFKBIE SMAD4 CFAP54 TWIST1 HDAC4 PTP4A3 GNA11 LARGE1 CIC PIM1 ERBB4 ABCC3 NRBP1 ROR1 NFKBIZ CCDC82 PIK3R3 GSX2 GSPT1 SPRY1 PFKFB4 CD34 BAZ1A MAPT GNAQ PPM1L TAL1 RIPK1 MCL1 RB1CC1 PRKAR1A TICAM2 FADD GUCY1A2 STAT4 MSH4 GPC5 MDK PTPRT NUP214 PGR SRF CDKN2D BMPR1A MTM1 RIF1 ETV6 TP53BP1 PRKAA2 DAB2 HCRTR2 CDKN2A BTG2 CDH2 XBP1 RAP1A LEF1 FLT1 ARHGAP26 HES7 BCL10 MAPK8IP2 TRAF5 DNMT1 RAD18 ZNF384 HEY2 RB1 PTPRC NF2 PARP1 CDC42BPA E2F3 MITF RGL2 DOK1 BCL2 CSK ADGRA2 PRRC2C MAPK1 PIK3CG THBS1 FGFR3 ROS1 COL11A1 CALCR APEX1 CSF1R WNT1 MYC WNT4 SOS2 MAG E2F1 TTN CRHR1 PRKAG3 FANCL EPHB1 WNK4 TFDP1 SMAD2 CD33 BAP1 PTPRD MAPK8IP3 PAK1 TECTA OBSCN HSP90AB1 TLR7 CDK5 CD79A INPP4B TDG NLRP3 AURKA IGF1 MUTYH HSD11B1 AXIN1 TNFRSF10B HAPLN1 DGKZ FLNB SH3GLB1 CELSR2 CHRNB4 IL21R CDK19 IGF1R DCLRE1C EPHA2 CCND1 GRM6 MAPK3 CUBN RUNX1 LCP1 TNFRSF8 PIK3C2G USP42 PHF14 PLCG2 STAT5A PTPN3 SRPK2 PTGS2 ATP8B1 BCL2L11 PEA15 INSR ARNT KNL1 CD79B PIK3R2 HES5 RPL36A HCAR1 CTSH ADAMTS20 MSH2 MAPK7 PRKDC DDIT3 CHKA GEN1 DTX1 TET2 IKBKE STIL PCM1 PLD2 BRCA2 PDIA4 PHOX2B CDKN1B MAS1L CLU PKMYT1 MYCL SOX11 ABCB1 IL12B GADD45G KSR2 NUAK1 MAN1B1 SFN TAF15 GRK5 ADGRL3 BAD MMP8 MAP1LC3A LTK DNAH8 ATG2B DCLK3 NEDD4L TNFRSF11A TRIM24 BCL9 PTPRS STIM1 IRAK3 BMF PES1 SOX10 PPP1R3A CCNDBP1 STAT3 CASP2 RELA RICTOR PPP2R2B CCND3 SLF1 PLD1 RUNX1T1 ACAP1 DUSP1 ATOH1 CDK12 KNTC1 MAP1LC3B GLP1R ARID3A SULT1A1 BRAF ROBO2 TRAF1 LCK EPO RPS6 HMGA2 GATA1 SDHD PRKCE ERCC4 DNAJC24 BIRC6 TRAF4 TIAM1 CDK2 TTK CD4 LRRC10 ARHGEF12 TEX14 CREBBP PLXNB3 CCND2 E4F1 NLK CYP2C19 AXL INPP4A TFE3 NRARP WHR1 MAGI3 ADCY1 PKM CDK6 SUZ12 EPHA3 ABL1 ALS2 NIPBL ERGIC3 NBN HERC3 PDZRN4 ITGB4 IRS2 MYD88 NTRK3 CASP8 LAMC1 MYB BAK1 PCNA ELK3 SMARCA4 DDR2 GLI3 ALPK2 XRCC6 FLI1 ID1 PLAG1 PSEN1 FANCE MAPK10 FOXM1 GABARAPL1 ITGAV LATS1 MAP3K11 PAX7 ARHGAP6 FBXL6 SPEN GRM1 LGALS7 SENP6 UMPS CALCRL GOLIM4 TCF4 PIK3CA TTBK2 RAC1 IGFBP7 SFRP1 USP6NL TPMT MKRN3 MAP1LC3C HDAC2 CHIC2 NLRP8 PRKACB ZAP70 VRTN IGF2R GLI1 NRK MAP2K6 DGKG MPL NRP2 MUC4 NCOA2 RECQL4 MYBL2 RARA ADAM17 ZC3H12B ABCA3 ULK1 MET TGFBR2 EPHA1 PDGFA FBXO32 IRS4 ATM TOP1 PRKAG2 RPS6KB1 AR PFKFB2 MAST4 PXN GSK3B CARD11 PARP2 DIS3 PIK3CB KCNH8 KDM6A USP7 ANO1 PDGFRA NLE1 PPP2R3A PLAU FGF19 TUBD1 BRCA1 KAT2B CELSR1 CDK9 LRP1B NCK2 VEGFD PMS2 NCDN FANCD2 XRCC3 BIRC3 NEK11 PAX5 ETV1 BCL11A TBX22 PDPK1 DGKB ABCC2 RPS6KB2 CD8A VEGFC PREX2 PRDM5 GSE1 TICAM1 RNF213 MS4A1 CDC25B ETV4 ATG9B CCDC63 TSC1 TWF2 ROCK1 ARHGAP29 CCL18 LRRC7 CAD EPHB3 ACVR1B NPY2R UBA1 ATG16L2 FSCB GLS ERRFI1 TRRAP NUMB LRP5 STMN1 CDC7 LHCGR RFC5 CMAS CCNA2 PTPRG TAF1L HDAC9 CCNE2 EXOC4 WNK1 SLC6A2 CCNE1 TNNI3K FES PTK2 WT1 FASLG F2RL2 RPS6KA5 YBX3 STK32B RRM2B PRKCA CAV1 EPHB2 ERCC5 LRP6 HEY1 IGFBP4 SIK1 CYP2C8 CDH1 BUB1 MDM2 IGFBP5 PTPN13 AZI2 MLLT6 MN1 ADGRB1 TP53 ETS1 CBX4 MAPK9 NF1 BLM CYP3A5 GRM5 TOP2A ADA FER TLN1 STMN3 TRAF6 PERP ERCC6 PPARG DDB2 FGF10 FGFR4 ITGB3 CHRNA5 USP8 VHL GNAS CHEK1 CCR5 GAB3 TSHR EDRF1 ZNF831 ADGRL1 MAP3K9 HERC6 SLC6A18 PML TFEB HES4 MOS PLAGL1 MARK4 NFKBID MUC1 PER1 CRKL LDHA BPTF FOXO1 UBASH3B XIAP NOTCH1 ENPP2 CHEK2 PAG1 ADAMTSL3 DUSP5 PPARA RPS6KA6 HIF1A INHBA MACF1 SPTAN1 ZEB1 HNF1A CHD5 IGF2 FURIN ZMYM4 RING1 EGLN1 NLRP1 AREG CCR3 ERBB2 RHOBTB2 ROCK2 PPM1D MAP3K2 SGK2 APAF1 SGK3 NOTCH4 FAS TBKBP1 SRC PTPN9 RIPK4 DLG1 STK33 P2RY10 ITCH FGFR1 MEX3B G3BP2 TRAF3 SGK1 IKBKG ADAMTS18 RRAS2 TEK FEN1 DLC1 HUS1 BCL3 WNK2 NLRP5 AURKC DDR1 HRAS TLR4 TNK2 REL MDC1 NTRK2 RBP2 TCF12 FRMD7 JUN SERPINB5 ATG16L1 FN1 DDX11 TERT UVRAG XPA CBX8 CCL8 RFC4 ADRB3 NKX2-1 P2RY8 EVC2 PAK5 SFRP2 DLL4 ROR2 TENT5A PRKAB2 MAP3K14 ZMYM2 OR8G1 CENPF TK1 CBLB ZNF148 PAX6 CASK THRAP3 DLL1 LGR5 ITPR1 LTF PFKFB1 CDKN1C FLT3 NEK7 SOX2 EZH2 RAP1GDS1 WSB1 PTK2B IRS1 DOT1L SLC2A4 POLN IKBIP FOXP4 BCORL1 POLQ MYH1 EGFR RASGRF1 NPY5R TANK NSD2 BAX CBL SMARCB1 ERC1 RET CFAP47 PTPRU PCDHB2 RHEB POLM IGFBP6 ULK3 TNFRSF10A MSH3 DCC EP300 BCR LIG3 SNAI3 FLT4 MAPK13 ERCC2 BMPR2 MICAL1 PTPRF SLCO1B3 PDK3 JUNB THEM4 WNT2 MKNK1 TRIP11 CSMD3 USP9X HES1 EP400 PTPN5 CDC25A INPP5A ARAF UBR4 SIRT6 MAGI1 DAXX BCL2L1 MAP3K1 MCM3AP SPRY2 NFKB2 TNPO1 PRKD1 FANCF MYLK2 ADRA1A MTHFR LTBR PKHD1 RNF123 ALOX15 MEN1 UNC79 ILK BTK GRB2 SYNE1 STK32C TPO STAT5B BARD1 ASXL1 ESR2 HMGA1 CRLF2 ATRX JAK1 TRADD KTN1 RBL2 IL12A IGFBP1 ERBB3 CDKN2C DKK1 SNAI1 PAK6 PRKCG AKT1S1 KISS1 ADAM33 IKZF3 ATG4D STYK1 CLSPN CLTC
